Paper: PMC7038627
Source: Rummagene, which extracts columns of genes from supplementary tables. Genes are given as human symbols even where the study used another organism, and not in the table's order.

Column: 13046_2020_1547_MOESM1_ESM.docx-3-Genes
Caption: China was used for real-time-RT-PCR. The PCR conditions and primer sequences are shown in **Supplementary Material**  Additional file 1 Fig. S1. Construction of MDA-MB-231 cell line with stable overexpression of CLDN6. Fig. S2. Western blotting indicating that CLDN6 overexpression downregulates HIF-1α target gene expression. Fig. S3. The correlation between CLDN6 and EMT factors. Fig. S4. CLDN6 inhibits HIF-1α deSUMOylation by down-regulating SENP1. Fig. S5. CLDN6 down-regulates SENP1 expression by blocking the nuclear translocation of β-catenin. Fig. S6. CLDN6 does not affect the expression of HIF-2α. Table S1. Clinicopathological correlation of CLDN6 expression in human breast cancers. Table S2. Clinicopathological correlation of SENP1 expression in human breast cancers. Table S3. Clinicopathological correlation of HIF-1α expression in human breast cancers
Genes (10): CLDN6, EGLN1, EGLN2, EGLN3, EPO, HK2, SENP1, SOX2, VEGFA, VHL
